Gene lists read by software from the paper's tables and supplementary files (Rummagene). Names were converted to human gene symbols, whatever the organism studied; row order is not kept.

Genes (24): SOCS3, CD72, CD8A, CCR7, CCL21, TNFRSF9, IL7R, SH2D1A, ICOS, CCL3, IFNG, CXCL13, IL23A, CYSLTR1, IL32, ITGAL, TNFRSF17, CTLA4, ZAP70, C5AR1, IL2RG, CD247, LCK, LTB
Column: 41598_2024_57097_MOESM1_ESM.pdf-1-BTK

Paper: PMC10948767
